Paper: PMC8358819
Source: Rummagene, which extracts columns of genes from supplementary tables. Genes are given as human symbols even where the study used another organism, and not in the table's order.

Column: DataSheet_1.docx-2-Unnamed_0
Caption: The genes analyzed included CEACAM1, CEACAM3, CEACAM5, CEACAM6, CEACAM7, CEACAM20, CCL20, and IL-8/CXCL8 (see **Supplementary Table 3**)  Click here for additional data file
Genes (5): CEACAM5 CEACAM3 CEACAM1 CEACAM6 CEACAM7
